Gene lists read by software from the paper's tables and supplementary files (Rummagene). Names were converted to human gene symbols, whatever the organism studied; row order is not kept.

Genes (50): ABCB1, ABCC1, ABCG2, ADAM17, ADAMTS1, ANPEP, APOD, BAD, BAK1, BAX, BCL2, BCL2A1, BCL2L1, BCL2L2, BRD4, CASP3, CASP6, CASP8, CAT, CCL2, CCNA2, CCND1, CCND3, CCNE1, CD4, CD40LG, CDK2, CDK4, CDKN1B, CHEK2, COMT, COQ8B, CREB1, CRP, CTSB, CTSL, CXCL10, CXCL11, CXCL2, CXCL8, CYP1A1, CYP1A2, CYP2C19, CYP2C9, CYP3A4, CYP3A7, DNMT1, DPP4, EGFR, EGR1
Column: main.nxml--Gene_Symbol
Caption: 152 intersection targets were obtained for all the 105 active flavonoids as shown in **Table 2**  152 potential targets of natural flavonoids against COVID-19MAPTMCL1NAE1NFKB1NOS2NOS3NPEPPSNR1I2PARP1PI4KBPIK3CAPIK3CBPIK3CDPIK3CGPIK3R1PITRM1PLA2G4APLATPORPPARGPRKACAPRKCAPRKCBPRKCEPTGS1PTGS2RB1RELASERPINE1SIGMAR1SIRT1SLC6A4SLC28A3SLC29A1SOD1STAT1STAT3STAT6SUMO1TBK1TGFB1TLR9TNFTP53TTRTUBB3TXNVCPVEGFAVIM

Genes (50): EIF2AK3, ENPP1, EP300, ERN1, EZR, F10, F2, FCER2, FGF2, FGFR2, FGFR3, FKBP1A, FOS, G6PD, GAPDH, GOT1, GPT, GSK3A, GSK3B, GSTM1, GUSB, HDAC2, HMOX1, HPGDS, HSP90B1, HSPA5, HSPB1, ICAM1, IFNB1, IFNG, IKBKB, IL10, IL1A, IL2, IL4, IL6, IMPDH1, IMPDH2, IRF1, IRF3, ITGAL, JAK1, LCK, LDHA, LGALS3, MAPK1, MAPK14, MAPK3, MAPK8, MAPKAPK2
Column: main.nxml--Gene_Symbol_1

Genes (50): MAPT, MCL1, NAE1, NFKB1, NOS2, NOS3, NPEPPS, NR1I2, PARP1, PI4KB, PIK3CA, PIK3CB, PIK3CD, PIK3CG, PIK3R1, PITRM1, PLA2G4A, PLAT, POR, PPARG, PRKACA, PRKCA, PRKCB, PRKCE, PTGS1, PTGS2, RB1, RELA, SERPINE1, SIGMAR1, SIRT1, SLC28A3, SLC29A1, SLC6A4, SOD1, STAT1, STAT3, STAT6, SUMO1, TBK1, TGFB1, TLR9, TNF, TP53, TTR, TUBB3, TXN, VCP, VEGFA, VIM
Column: main.nxml--Gene_Symbol_2

Genes (152): ABCB1, ABCC1, ABCG2, ACE2, ADAM17, ADAMTS1, ANPEP, APOD, BAD, BAK1, BAX, BCL2, BCL2A1, BCL2L1, BCL2L2, BRD4, CASP3, CASP6, CASP8, CAT, CCL2, CCNA2, CCND1, CCND3, CCNE1, CD4, CD40LG, CDK2, CDK4, CDKN1B, CHEK2, COMT, COQ8B, CREB1, CRP, CTSB, CTSL, CXCL10, CXCL11, CXCL2, CXCL8, CYP1A1, CYP1A2, CYP2C19, CYP2C9, CYP3A4, CYP3A7, DNMT1, DPP4, EGFR, EGR1, EIF2AK3, ENPP1, EP300, ERN1, EZR, F10, F2, FCER2, FGF2, FGFR2, FGFR3, FKBP1A, FOS, G6PD, GAPDH, GOT1, GPT, GSK3A, GSK3B, GSTM1, GUSB, HDAC2, HMOX1, HPGDS, HSP90B1, HSPA5, HSPB1, ICAM1, IFNB1, IFNG, IKBKB, IL10, IL1A, IL1B, IL2, IL4, IL6, IMPDH1, IMPDH2, IRF1, IRF3, ITGAL, JAK1, LCK, LDHA, LGALS3, MAPK1, MAPK14, MAPK3, MAPK8, MAPKAPK2, MAPT, MCL1, NAE1, NFKB1, NOS2, NOS3, NPEPPS, NR1I2, PARP1, PI4KB, PIK3CA, PIK3CB, PIK3CD, PIK3CG, PIK3R1, PITRM1, PLA2G4A, PLAT, POR, PPARG, PRKACA, PRKCA, PRKCB, PRKCE, PTGS1, PTGS2, RB1, RELA, SERPINE1, SIGMAR1, SIRT1, SLC28A3, SLC29A1, SLC6A4, SOD1, STAT1, STAT3, STAT6, SUMO1, TBK1, TGFB1, TLR9, TNF, TP53, TTR, TUBB3, TXN, VCP, VEGFA, VIM
Column: mmc1.docx-0-Gene_Symbol
Caption: Multimedia component 1

Paper: PMC8789666
